Paper: PMC12324536
Gene lists read by software from the paper's tables and supplementary files (Rummagene). Names were converted to human gene symbols, whatever the organism studied; row order is not kept.

Column: NIHPP2025.08.03.668224V1-supplement-1.pdf-0-Gene
Genes (23): ACAT1, AIF1, APOE, CCL2, DDHD2, DGAT1, GAD1, GAD2, IL10, IL6, MAP2, P2RY12, PLIN2, PNPLA2, PPP1CA, PRPH, SLC17A6, SLC17A7, SLC17A8, SLC32A1, SST, TREM2, TUBB3
